Source: Rummagene, which extracts columns of genes from supplementary tables. Genes are given as human symbols even where the study used another organism, and not in the table's order.

Genes (7): CCL2, ICAM1, IL10, IL6, MMP9, SELL, TF
Column: 2110-5820-1-44.nxml--Abbreviation
Caption: a variety of different groups of sepsis mediators: inflammatory cytokine interleukin-6 (IL-6), anti-inflammatory cytokine interleukin-**1**  Sources and biological effect of investigated inflammatory mediatorsIL-6IL-8IL-10ICAM-1MCP-1TFCD11bL-selectinMMP9

Paper: PMC3217886
